Paper: PMC12491784
Source: Rummagene, which extracts columns of genes from supplementary tables. Genes are given as human symbols even where the study used another organism, and not in the table's order.

Column: research.0918.f1.pdf-0-host_gene
Genes (36): COBLL1, PLEKHM1, ATP5F1C, CORO1C, PRKD3, CDK13, RAPGEF5, UTRN, SWT1, MAPK9, STK3, TLCD4, RHOBTB3, RREB1, PLXNC1, AFTPH, CDC14B, PTPN22, DNAH14, MAP3K5, ZNF292, SPECC1, PLOD2, ARHGAP5, TNFRSF21, XPO1, LIFR, SLC8A1, CTBP1, FAM13B, CSNK1G3, AMY2B, MAN1A2, HECTD1, RAB11FIP1, BACH1

Column: research.0918.f1.pdf-1-host_gene
Genes (28): SLC39A5, DNAJC3, PLXNA2, LMTK2, SLC43A1, RAPGEF5, PDCD4, FAT1, SLC4A4, CGNL1, ABCD3, TRHDE, SETBP1, ZDBF2, RIMS1, MAN1A2, VPS13A, PAK3, SLC39A8, NR5A2, ZZZ3, SLC16A10, MTUS1, TLCD4, RPH3AL, DOCK1, TC2N, SATB1

Column: research.0918.f1.pdf-2-Unnamed_0
Genes (38): MYH10, INTS1, SPTBN1, PCBP2, TAF15, ANXA2, ECPAS, MGME1, SFPQ, NES, FBL, MUC2, MYH9, PTBP1, RESF1, U2AF1, GAPDH, ELAVL1, H2BC15, RBMS2, RPS2, RBM7, TOPAZ1, RFC5, NEB, CEP350, PHB2, RBMS1, EDRF1, INSRR, LRRC41, MSI2, RPS6, ZFHX4, TXN, ARPC1B, G3BP1, TIAL1

Column: research.0918.f1.pdf-3-Unnamed_0
Genes (38): ERN1, NLRX1, ACTBL2, TBC1D31, INPP4A, MCPH1, TP53BP1, MYRIP, TRIM29, KLF12, ADGB, CCDC18, ULK3, DDX1, GAREM2, AKAP8, TRANK1, PRSS56, HNRNPK, FAM194C, NIPAL3, UFL1, ILDR2, TAP1, GDF9, NLRP12, LIFR, GRIN3A, TTF2, OPN1MW3, DRC11, G3BP2, AEBP2, TTLL11, MFAP1, PLEKHD1, NCKAP1, PSD4

Column: research.0918.f1.pdf-4-Unnamed_0
Genes (40): ADGRB2, HPF1, CCNG1, MRPS27, CPAMD8, MAGT1, PEX11B, APOBEC3A, TUBB2B, RARB, B3GALT6, SECISBP2, SF3B1, PDXP, SZT2, PSMD14, ANG, OR8J2, OR4D10, TFPI, LARP7, RPLP0, EMD, MLEC, PARP11, FBLL1, ZC3H18, SPIC, TIA1, C12orf42, CYB5R3, DZIP1, HVCN1, STAU2, VIM, NAIP, TAPBPL, ANK2, NELL2, RDH13

Column: research.0918.f1.pdf-5-Unnamed_0
Genes (22): HNRNPDL, HFE, NFATC1, PABPC4, COQ6, CSF2RB, HNRNPH1, CCKBR, WNK1, TNNT1, GRK6, RABGGTA, CENPK, FBXO17, C11orf91, DNAI3, PARP8, ATP6AP2, FRG1, DCD, SPATA7, TPM3
